Gene lists read by software from the paper's tables and supplementary files (Rummagene). Names were converted to human gene symbols, whatever the organism studied; row order is not kept.

Genes (2497): ZNF431, NFKBIB, STX6, SFRP1, ACD, GNPDA1, RPL5, LIG4, ALG14, UBTF, NEDD4L, RPS2, TDG, DNM1, CLDN17, LAMA2, GSK3B, FZR1, DUOX2, NLRC4, SRSF6, MYBL2, FTCD, FASLG, DTYMK, ACE, SUPT7L, STK11, CCDC88A, CCL26, AFP, IRX1, KCNJ4, F13A1, BTBD7, MYH11, KCNS3, SLC6A20, ABCD1, CDH17, CXCL13, SMC5, DUSP3, MYLK2, SLC18A2, CMBL, TNFSF4, EXOSC7, PAX1, OAT, RUNX2, MAJIN, SLC1A2, RAN, LPAR1, GLI3, ASPH, MSH6, ACOD1, EGFR, PQBP1, CCL5, RPA2, STEAP1, SEPHS2, ARHGDIA, FKBP6, LILRB1, CRHR2, FUT2, CHRM3, ACTN2, MRPS31, TAB2, BEST4, LRRTM1, SNPH, HSPB1, DHODH, EED, SIRT1, DKK4, PLN, TSHR, PPP1R37, FFAR3, MSL3, PHF13, ATP8B3, TACR2, CCL2, MDH1, SPPL2C, PLK1, MS4A2, KDM2B, COL24A1, ID1, ERCC5, GNAL, STAB2, TRIM24, TPM1, HSPA5, OPTN, PSMB1, SPTAN1, SDR16C5, NMNAT3, ADSS2, SARS2, TUBB, BDNF, THEM4, RAB37, CCNB2, C1QTNF12, IL12A, MAP3K14, IL10RB, AVPI1, SLC24A3, GRIK2, GABRA4, DGAT2, PPP1R16B, NOD1, KCTD13, FUT7, SVIP, HTR5A, DNAH1, NUP85, CNTROB, GLYCTK, RNASEL, H3C12, RPS13, MAML3, ANAPC11, LMO4, ZDHHC11, RCC2, MB, CD209, OXTR, ORC1, PGAM4, ADCY6, CACNA1F, MAP4, TNFRSF9, GLRA1, CEBPB, ZC3HAV1, UBA52, STK3, CHADL, WDFY1, VCP, CD6, TNFSF18, GIPR, TFRC, CABP1, KCND1, AKR7A3, PNP, HCK, CHRM5, PGBD1, KCNE2, IRF1, FGF9, HNF1A, RAB1A, F3, BCL2L11, LSM10, PRKN, NSG2, MGAT4A, WNT10B, RPS27A, ANO3, PDGFB, MFNG, SMUG1, PEDS1-UBE2V1, JUND, KDM5D, MMP19, AGO1, ATOH8, NUP88, C2CD4B, POLDIP3, GPS2, OXSR1, KAT2B, SMAD5, YWHAG, DAB2IP, PIN4, ACP5, SUMO4, GALNT8, ACMSD, EPPIN, AQP1, RPS3, PSMA3, YWHAB, ST6GAL1, MYF5, LGALS9, SMG6, PTCH1, CD34, CPE, CACNB3, EDNRB, TUBGCP6, COPS5, RAD23B, NEFH, HOXC11, EXOSC9, VMA12, PGA4, FMN1, EP300, CCDC14, PARP10, ABCC8, ARHGAP1, IL12RB1, SFRP2, NR4A1, FOXJ1, OGT, ULBP2, NSF, PDGFA, MTMR3, NDUFS8, NFKBIA, ACACB, RPL18A, ALOX12, CCBE1, CHP2, SLC16A4, CD28, ATP1B3, BCL2, SLC27A2, LPCAT4, VEGFA, RAC2, TRIM22, CERS2, SMARCA4, PRAG1, PSRC1, FREM1, BGLAP, SGK1, CAMTA1, ANPEP, GUCA1B, SEC22B, MYOC, SHPRH, MAP3K5, PIK3R6, LRP5, POLH, LRIG1, MUC17, ZFPM2, PSME4, CD81, RALGDS, AASDH, CDK19, MAPRE2, PCDH12, NDST2, UBC, ANK2, SGCA, PTPN6, CDKN1A, SERINC4, TNR, SASS6, LIPM, PATJ, UMPS, DOC2B, SLC17A2, COLEC12, GK, RPS26, TRIM72, PRPF19, MAK, PER1, ADD1, PCDHGB1, ST3GAL4, ATR, AKR1B1, ELK1, NPFF, ERRFI1, BABAM1, TP53BP1, RGS1, MITF, SFPQ, ITIH2, MAFB, KMT2A, EPS8, TPR, RFNG, UCHL1, ACLY, SH3BGRL3, ACOXL, S100A9, FUZ, RIT1, NKAIN2, CCK, PSMC5, GFAP, PYCARD, ROCK1, KEL, PROP1, LIF, SCN2A, GTF2A1, KBTBD3, TBL1XR1, HNRNPU, SGSM2, G6PC2, ARF5, PDE4A, SLC7A14, DLG1, TAL1, NOS3, CYCS, EIF4B, NCOA3, LDB1, FNIP1, TECPR1, MDN1, TRIL, PAX2, GAK, PAX9, FKBP1A, GALNT15, KLHL8, KAT7, DDX50, PHIP, HES1, EIF2B5, SLC24A4, AMER2, PLG, CXCL11, BLCAP, PSMD14, CAPZA1, SMG5, HAP1, HTRA3, ERC1, LGR4, FPR3, CXCL16, PLA2G7, CCNT2, SLC13A3, ISL1, ASPM, UCN, PSENEN, MTA2, ALYREF, SMPD3, STK24, MIXL1, HIBCH, SOX4, EXT2, PAK1, MMP9, RFC5, AP2A1, SLC23A2, LRP2, RBMXL1, STAT2, KCNS1, ID2, AMPH, PSEN1, PARK7, TRIM9, PLOD2, CDY1, VPS4B, ACAD8, INPP5D, PFN2, C16orf89, THOC3, SNRPG, CYP1A2, TBX2, SEC13, TESC, OPA1, NCAPD2, BIRC2, MT1A, DHX58, SYK, SREBF2, MEN1, COL8A2, CR1, MEIOB, CXCR3, NUP43, SDC2, ATXN1L, IGF2, ANXA7, DARS2, MIPEP, LEMD2, CPNE6, FLOT2, PSMD11, MBTPS2, DLG2, MT3, CNBP, PPP2R1B, FOXO1, GDF6, SLC6A3, HOXB13, KIF13A, SPA17, ALOX5, USP35, VAMP3, GSTP1, PHPT1, DRD4, SMDT1, SMURF1, ZMYND10, CARM1, PICALM, ADAM2, ECE1, SEMA4A, PSMC1, OMD, CHST11, MED4, MAN2A2, GHSR, CREBBP, ELL, CTNND1, CLEC5A, BCL3, HYDIN, PDXP, RPS19, EPX, SERPINB10, AQR, VAV2, PTPRS, TRPC3, NECTIN2, TJP1, HDAC2, DTNBP1, TUBG1, LRAT, LPL, SYVN1, DLL4, PABPC1, HOXA11, HLA-DQA1, USP50, MRTO4, PIWIL2, H4C8, GNB5, RAB7A, MAPRE3, TAS2R50, ELAVL2, LAMP5, XK, ELMO1, GTPBP1, MYZAP, TOP2B, RSPO3, AKAP3, DDX1, ATP1A2, PKLR, ACSM4, ARNT, CACNA1G, METRNL, SI, PRKG1, INSM1, UPF3A, PBX1, EIF4E2, HOXA2, EPYC, ETV5, ATP1A1, TAS2R4, TRMT13, SRC, H1-8, GAA, ATP6V1H, VPS54, COMT, BMX, CCNB1, CSTF2, MMP2, BAIAP2, SOX10, NDUFA3, NCAPG2, NKX6-1, LRP8, LEF1, SYT14, KLHL3, CAPNS1, RAB13, SYT3, INSR, SPRED2, SFXN3, MIF, SLC4A2, FGB, ATP5PD, MEOX2, MADD, MAPK7, LAMC2, HADHB, BCO2, NEK2, NPY2R, NET1, MACROH2A2, CYP3A4, PPARA, MSX1, VPS33A, SOX17, ATP8A1, PRMT5, RHOH, RPL15, MTHFD1, CPEB4, ORC3, COL9A3, PECAM1, MDM2, ARRB2, ATRX, C1QTNF2, EPN2, CXADR, KCNH2, SLF2, ICAM1, RNF168, OLR1, ALDOB, ACADL, CRHBP, IL6, KIF11, GRK2, PLEKHH2, KIF3A, SLC26A2, H3C1, SHISA7, NOTUM, USP14, MUC5B, HMGCS2, HRH4, DLST, APOE, MYL2, KIF16B, GCC2, ALOX15, HEY2, AXL, JAK1, PEA15, ADCY9, BLOC1S2, MAPK1, PUM2, AGR2, PLCG1, CTSC, GFI1, SSTR5, CCR7, MPZL3, COX6C, HPS1, CHMP4A, SLC22A10, CDKAL1, AARS2, UFD1, POLR2G, CD55, MRPL50, SGPL1, MYBBP1A, CSRP3, LRRFIP1, NGFR, TSC2, GPLD1, FASN, GATA4, UBR1, CSF1R, SF3B3, GTF2IRD2B, IHH, RAB10, SLC39A13, CCL23, GNA11, PSMD10, DENND1A, PUF60, GTF2E2, CHD8, SLC39A10, PDCL3, PTH, DAB2, CHMP1A, RIPK3, TAPBP, CTDP1, NUCLEOLIN, CD300LG, WNT3, IFT122, SMO, ZFPM1, KAT5, COL16A1, KLHL22, POU4F3, PSMD1, PPARGC1B, NEK7, KANSL2, KDM1A, CD27, L1CAM, PPP1R2B, GOT1, TXNDC5, NRG1, NSMAF, AP3D1, C6orf15, NR2C1, OVOL2, TFAP2A, PEX16, SREBF1, NMT1, RGS20, VEGFD, PDXDC1, PLP1, LRRK2, ZNF830, IGLL5, USP13, HSPA1B, ATP5MG, PSMC3IP, WFS1, AGTR2, HAS1, CD40LG, PTH1R, TRIM45, GRM6, CC2D2A, PAK2, CIRBP, DDIT3, PCYOX1, CLN8, PACS2, DCN, XCL1, MAPK15, THBS3, OXT, KCNJ9, ADAMTS12, CCL27, TICRR, CDC25C, ATP7B, KIFAP3, CCN1, PDE6G, QKI, NDEL1, CLU, ARG1, GSTM1, ANXA5, IDH2, BCAT1, PAX6, IFI44L, SLITRK6, GNB1L, UBE2I, KLHL13, AGXT2, LEP, ACSF3, POLD1, SLC38A1, AZU1, AKAP9, ACSBG1, PRKACG, TBCD, GALNT2, MYH10, ADGRL1, NME1, NOB1, NKX2-2, NOTCH3, SPON2, SNAPC3, SYT13, MAGED1, SULT1A2, ROCK2, ATP2C1, NR1D1, SMARCA1, COPB1, SARDH, BTK, PRKACB, JCHAIN, HGF, EIF4ENIF1, CAMK2G, PDE3B, CNR1, AP2S1, RAB21, P2RX4, MED15, CHRNE, NTSR2, ZGLP1, HPRT1, MTHFS, LCAT, SDCBP, GAS6, HCRTR2, DSC2, RPL14, MYL3, ARG2, IL18, MAD2L2, COX15, SFRP4, WNK1, SPRTN, PBLD, HID1, KNG1, HYAL1, CCDC66, COL8A1, CCL18, SNAI3, DNASE2, TPH1, AKR1B10, MEIS1, ACOT8, FZD1, TMC8, OTULIN, MAP2K6, TNF, TTN, SP1, CCM2L, IL13, E4F1, PIK3R1, DUSP7, SLC11A2, SLC10A2, TOM1L1, PPP1R13B, BLVRB, RARA, ADAMTSL2, NKX3-1, RAB3IP, MPG, UGT2B28, PRKCZ, TLE4, ABAT, MTSS1, AGPAT5, C4BPB, GRHL2, PCID2, PIK3CA, ZNF664, CYP11B1, HMGCS1, STX12, WNT9B, FOXN4, SCN1A, RBMX, GNG5, CRTAM, RPLP2, CDC42, NRXN2, ADRA1A, HPS4, CHRNB2, NDUFS4, CD300A, SLC44A1, CAPN2, KIDINS220, CHRNA1, ITGB7, SRSF2, EIF2AK1, ALB, DPM2, MTCL2, RDH14, POMC, NMI, APAF1, GALNT10, HBEGF, OR7D2, HAX1, TNFSF14, NAT14, CPS1, PIK3CB, RAD1, JPH4, HNRNPM, TRIM39, P2RY6, BRCA2, FAM20A, RFFL, DAW1, ACSL3, IRS2, UBQLN1, MT1X, PARN, GFPT1, NFKBID, GNAI3, FBLN1, MLPH, NCK2, SEMA5B, GATA2, AUH, SOD1, YKT6, TBC1D22B, NKTR, COL25A1, TRA, ATP1B1, GAS2L1, APLP2, ADM, OBSCN, KCNMA1, PRDM6, HTRA1, FOXO3, FOXN3, PDGFRA, CALM3, KRTAP2-1, ANXA1, BUD31, OPN5, TFF1, HLA-DRA, CTTN, DNAJA2, NPPA, TRIM13, WNT5A, KLK5, ANGPT2, TMF1, BMPR1A, EQTN, RPL21, CALML3, TEX11, CDK1, RTN4, TRPA1, LSM4, CYP3A7, ACER2, EPB41L3, LCP1, SPRR2A, SIRT6, CAPN5, PRTFDC1, CDH3, SYTL5, PML, FRMD7, MARVELD3, PLCH2, STX4, NDUFA9, PLIN5, CNOT9, FOXH1, SOX7, VCPIP1, TMEM176B, PPP1R9B, SMAD2, CDA, WLS, DNM2, CALM2, STXBP6, ADGRG1, RALB, GALM, NCK1, GNAS, NUP54, JMJD6, S100P, PPP2CA, RPN2, MAD2L1, BECN1, NIPBL, CRK, PSMA8, SLC13A4, TWIST1, TYR, ARC, DNMT3A, GPAM, OTUB1, RICTOR, CARMIL1, IFT27, TRADD, HCN1, TNFRSF14, PLA2G6, POLR2D, TACSTD2, APOBEC3C, CHSY1, SLC37A4, SCNN1A, RHOT1, GCHFR, PSMB9, TOB2, STX5, TERF2, NUDT18, RALA, ODAD1, FSTL3, PAH, CNOT7, TCIRG1, CFLAR, ATP6V0B, KMO, TMSB4Y, OR5T1, KRT5, PRUNE1, KANK1, RGCC, TP53INP1, CALR, HELZ, RRP8, KCNA7, CASQ2, ANKRD17, TMC2, CLEC9A, HS3ST5, PSMF1, ADCYAP1R1, TMEM59, PRKCD, GLI1, OR6C74, PABPC1L, RHOA, GPD1, HDAC1, WNT3A, RIOK2, STAT5A, WNT8A, ELOVL2, GYS2, CSF2, SFMBT1, PAFAH1B1, NOX1, TBC1D10B, BGN, GRIN2A, CLDN18, CSNK2A2, HNRNPH1, DRD5, AREG, ATOH1, TUBB8, SHMT1, ACTN1, PSMA2, TGFB2, SETDB1, SYTL2, SCN7A, TAF5, SNRPD3, CYP1A1, ATP5PO, TGFBR2, UBE2E1, PHC3, TTPA, KCNJ10, FAR1, MLST8, DIMT1, TNFRSF10B, DYNLT3, SKP1, GGT5, SOX8, RAPGEF3, LACRT, H2BC15, HHIPL1, GLB1, SLC26A5, CNOT1, CLIC5, FOXF1, NKX2-5, EGLN3, TNFSF15, FLT1, SEMA6C, OPRL1, MNAT1, TBL1X, ERCC3, SLC12A3, CENPA, CDH8, SCX, CHD5, NUFIP2, CUL1, SDHA, IL4, PPAN, ARHGEF2, NUP205, PPP2CB, TMEM214, CHIA, JAG2, GATA3, NR1H4, VEGFC, MX1, CD2BP2, PROS1, RFX8, CHERP, GPX5, LAS1L, CBX3, RIPK4, LDHA, UMODL1, MYH8, SLC1A3, COQ7, ABCA13, DIABLO, CTNNB1, IGL, NF1, TNIP2, PLEKHO1, SKAP2, CHTOP, TMEM97, HFE, ZNHIT1, PGM1, LIMS2, CNOT4, MYBPC2, ATP5F1D, H2AB2, FHL1, EPCAM, TULP1, PPP1R11, ADRB2, NUP62, TAF6L, RPS28, APOBEC3G, KCNAB3, ABCB4, GBP5, SIPA1, LIN7C, SLC16A5, AGO3, CPLX3, CAMLG, PSMC6, GRK1, VPS4A, ISY1, PRKG2, MTPAP, PPP2R3C, VPS39, TSPAN12, ACOT7, CNIH1, UTP6, RAB34, ITGB5, SNX6, MITD1, POLR2J, GGTLC2, KCNV2, ACTA2, LIN7A, ARR3, ROM1, PRL, KRAS, B4GALT1, DDX39B, SSTR3, HSP90AB1, SVOP, SOAT2, SOCS1, CATSPERB, PITX2, SYT11, TAS2R7, TRIB3, CRH, GABRA2, ZEB2, COMMD1, ATP10A, APOA2, NBL1, CFD, HNRNPK, KCNK4, DOT1L, SLC66A1, CCL17, SLC9B2, RNF41, SFN, TSPO, TAB1, PTN, SOS2, GSC, KCND3, VTN, RAB3GAP2, ETS1, EFR3B, SLC4A11, EEF1B2, HTR6, CCNK, CLVS2, VANGL2, KLHL1, TEKT4, RHAG, CCL16, TRIM54, IFNB1, MUCL3, CCKAR, SOCS5, ARF6, PRICKLE1, SLC34A3, ZFAT, SPTB, TAS2R9, ADORA1, ITGA6, PAXIP1, RPL13, NR2E3, UGT1A1, PMPCB, REN, TMEM109, MAP10, UGT1A10, SALL1, ESPL1, CDK5R1, CUL9, SHC1, STAT6, LSM3, MGMT, NRXN1, TOMM7, FGF6, CYFIP1, ERBB2, LMLN, F2R, HTR1A, CFL2, PTAFR, NOS1, IFT80, S100A12, PTGS1, PLA2G2A, CDON, PLA2G10, ARL6IP5, ST8SIA2, ASTN1, PRKAA2, NF2, RAD21, GNG4, NCOR1, SKOR1, APLF, FZD6, AGTRAP, MICU2, ATP10D, RPIA, MFN2, CDX2, GLP1R, DHRS3, CDC27, NAV2, PSMD4, TGFB3, CHCHD5, ZNF563, UBE2N, TNRC6A, PTK6, LARP1, BPGM, SPINK13, RNF4, ANAPC15, SATB2, TRIM8, FBXW11, KIF20A, GNAT3, EPHA4, CYP19A1, RYR1, STX18, SLC19A3, TACR1, SLC25A10, PCK2, ITIH3, SRI, ARV1, CSNK2B, POLR2E, BRAT1, LIPC, PPP3CA, GORASP1, SLC1A7, B4GALT2, ALKBH7, FGF8, ZWINT, KLRD1, CSN3, FBXW8, POLR1F, SLC5A8, SERPINA5, FOXO4, SOX11, IQUB, RYBP, RBCK1, AGTR1, RARG, IL12RB2, TLR4, FOLH1, PPARG, RPP30, MPP7, RNF43, CRADD, UPK1A, ERCC8, NFKB1, CACNG3, PRKCG, CCL22, CHRNA10, BTRC, SMAD3, MGARP, PPP1R3D, SPTBN2, PIP4K2C, XPA, AHCY, TLR1, NIN, HTR1F, ITGA10, FADD, ROBO3, SLC19A1, OR6C2, WDPCP, POU4F1, VAMP7, VIPAS39, NGEF, SLC27A5, FAU, PURA, SERPINH1, S100A1, IL7R, BMPR2, FOXP3, SRSF9, SLC6A13, CTLA4, PLEKHG6, AKR1C2, MAPK14, ATP8A2, NR5A1, HNRNPA1, CDH1, ATP5MC1, POLR2H, SHBG, INTS1, MYH7B, FLI1, CXCL10, RAD17, DLC1, PLA2G4C, PMAIP1, HIF1A, NAA10, SMURF2, RIMS1, BDKRB2, CASP14, FZD10, CYP26B1, CCNH, GADD45A, SDC4, CCR2, FGF2, ERCC6, SMC3, GEM, IL3, TUBE1, PDGFRB, AOC3, RBM14, RAB14, LTB4R, ARHGAP44, POLD3, IL18BP, PLEKHA1, HLA-DRB1, OPN4, CTBP2, CASP8, F2RL2, ASB4, DISP2, RIMS4, AKT1, ULK1, GNG2, ORMDL2, FEN1, WNT6, DICER1, IRAK3, EVX1, AMY1C, SLCO1A2, CARNS1, NDUFS1, CFI, STRAP, CD74, PLA2G1B, ALPK1, XRCC5, SRF, PRSS41, SETDB2, TNFRSF1A, BCL9L, KCTD7, FEZF1, TUBA4A, TUBA1C, VILL, MICAL1, CELF4, PFKFB1, ATRAID, CLDN4, LMNTD1, FUT3, H2AC1, HPN, ZNF385A, CRNKL1, IFT81, FAM89B, C5, TPP1, SLC39A5, IL24, FABP3, HAT1, CAMK2D, ASNS, NEK4, DMTN, APOB, COL5A1, MAPK9, ATG4A, EZR, ACSL1, CCR1, CTSG, AKAP6, ACVR1C, PPP3CB, APOBEC1, ANGPTL8, SERPINB3, LPIN3, AKT3, NOX5, RGN, PPARGC1A, CD22, PLXNB1, USP17L2, KISS1R, H4C9, CD2, VAC14, INS, CKS1B, LMNA, PSMB4, IL2RA, SLC15A2, TICAM1, SCFD1, PSMD6, IQGAP1, GAB2, ATP7A, NDUFB1, APOA4, KMT2E, NME5, ITSN2, DACH1, BUB3, GPX4, PTK2B, TPH2, SST, SCARB1, MOB1B, PRKCSH, RPS6KA1, PSAP, GCLC, AXIN1, KRT32, MYOG, GABRB3, TGFB1, PTGER3, RAD51C, RANBP2, SLC26A7, PSIP1, H1-5, KLK3, NOS2, RPL12, BLM, DMP1, CXCL9, VPS28, DRD1, FIG4, SCAMP5, GPER1, C8orf44-SGK3, SLC52A2, YWHAE, ATP6V0C, CYP26A1, CXCL12, TRAPPC9, GJA1, NOTCH1, REXO2, CHN2, AKR1C1, SLC32A1, PRRX1, POU5F1, GRINA, PTF1A, WNT1, ARHGAP8, DSE, IL11, SERPINF1, EPHA3, HMGN2, RAMP2, PLSCR5, RPE, BRSK1, MRPL49, DENND3, PIGN, CYP1B1, BSG, STXBP1, GSK3A, FAM50A, TEK, ETFA, KCNQ1, NOTO, DUSP9, AHSA1, UQCRH, DGKD, NLN, ITGAX, DEFB136, GPR119, MCM8, PAQR8, PLK2, C5AR2, PSMA1, PPM1E, KCNG2, BCL2L2, BAG6, GALNT17, GYG2, ITGA2, DLK1, ATP2B1, DMGDH, FBLL1, CPA3, DDB2, SEMA7A, CSPG4, RACGAP1, IKBKG, NCMAP, FRZB, FBXO5, APOA1, IL23R, HK1, LSM11, LFNG, FNDC3A, CCR10, S100A13, TSPOAP1, PIAS3, XRCC6, ZP3, GAB1, NDN, ESR1, WNT7A, PKD2, GABBR2, MSX2, DSG1, TRPC1, MESP1, GGA2, MTNR1B, ISG20, PLCB2, IRAK4, STON1, JAGN1, TST, DDX42, CTSV, COG8, HRAS, CLCN3, UBE2D1, GDF2, RAB6C, ALDH8A1, AKR7A2, RS1, JAK2, TNP1, COL9A1, TINAGL1, FBH1, HIPK1, NR1H2, MCUB, GABRR3, SLC6A9, NETO2, MAPK3, MEF2A, ASS1, TTC23L, BAD, CDH2, TIGAR, MAOA, SMAD7, INHBA, SPTBN4, PTPN11, CLCA2, TREM2, CEP57, HDAC8, CSNK1D, DMC1, KLF5, CIMAP3, SUV39H2, KLHL4, HTR2B, NDOR1, LILRB2, ITGAV, ITPR2, ACER3, LAG3, RIGI, SLC22A2, WIPF2, CEL, ADORA3, IL1B, RPP25, CRTC3, ANGPT1, PSME1, NAB1, CACNA1B, AQP7, NTRK2, AVPR1B, PRKCA, VPS11, AGK, KCNK2, GABRG1, CDC14A, ABCB10, RB1CC1, SUV39H1, ONECUT1, LRIG2, PRKD2, IFNA6, UTS2R, CALCA, MMP12, PYGO2, UBE2C, ERO1A, NTSR1, PALLD, SENP1, ALDH3A2, OR2B11, CD44, EXT1, ADCY4, CTNNA1, APP, BMP8A, SIAH3, TRPS1, PPP2R3B, ANXA3, SPI1, YWHAZ, RBP4, BYSL, CKAP5, LCE1C, C1S, CKS2, SLC6A1, FOXL2, NPTN, RGS4, CEP72, EDAR, FMR1, RAF1, LHX1, TIMM13, MRPL1, RSRC1, PTGDR2, DAG1, SPAG1, SASH1, PRKAR2B, EMX1, PHF2, SOD2, AK7, RUVBL2, NUCKS1, GRM4, AK5, CKB, PIGP, KCNK16, ISG20L2, RPL23, ZCCHC12, LIMS1, RNF34, RBBP4, LTBP3, CIAPIN1, RTN4RL2, TCF7L1, NHERF4, TCF15, NYX, NDUFB2, TBC1D10C, NEBL, MT-CO3, KIF22, SLC28A1, CSPG5, ACTA1, NPAS4, LAT2, ADCY7, ALDH1A2, NRG3, FGF13, STRA6, POLQ, AP1S3, PRDM9, TAF4, DNAH8, MAL, ANXA2, GBX1, CHST8, TUFT1, CES2, PIK3R2, KLF4, RING1, IGF1, PTGFR, SKI, PVR, PPM1M, UTRN, LCK, RPS6, PEBP1, OR14C36, CCR5, PDE1B, RPL19, EID2, TMEM129, UXT, PLXNA3, ATP6AP1, SHH, JADE2, AASDHPPT, SYTL4, SOS1, CYP27B1, CAMK1, DDB1, HLA-E, TTLL5, MBOAT2, PAX8, CLCN1, ADRM1, TNKS2, TCF21, CELA3B, PES1, RPA3, PDE4B, SNX16, POLE, HVCN1, RFX3, IRF6, DLG4, CD14, RIPPLY2, ATP2B2, HDAC4, PROX1, CLCNKB, HSPA8, AVIL, DCC, SLIT1, CPB2, CAMK2A, EEF1AKMT1, BTBD3, GPX1, SEMA3D, MCOLN1, SNX10, BMP2, UBE2K, JUN, LRRK1, AURKB, H4C4, ZC3H12A, CCNE1, TMEM39B, ATF2, IFNA7, PSMD3, SOX18, WDR82, AGRP, TJP2, CMPK2, PFKFB3, KIT, MYCN, MYOD1, PDS5A, RAB27A, TXNL4B, PTPRZ1, CACNA2D2, CLTRN, HLA-F, KDM7A, SLC39A12, AKAP7, PSMB8, BLOC1S3, AVP, PSMC2, SASH3, SLC17A7, SIK1, INTU, BSX, H2AZ2, ATM, SNX5, TNKS, CYP2C19, PSMD13, EIF2B4, TAF7, MEGF10, HMOX1, B4GALT7, PRKD1, CENPK, SLC38A7, CITED1, BAZ1A, TIPARP, SLIT2, CLVS1, MAPK8, GJA5, ATP5PB, OSMR, CD93, TSFM, DDR1, IDO2, TPX2, PSMD9, JUP, CDKN2A, AKT2, CAV3, POGLUT1, CARD9, CYP27A1, APBB1, RPH3AL, MKRN1, MDFIC, RNF25, CCND1, FAS, VPS13C, ATP6V1E2, ASIP, WRN, TP53BP2, AGXT, BRIP1, DKK1, SYNJ2, PSMB10, HLA-DRB4, APOA5, MED1, UQCRC2, NCOA1, MYH9, H3-3B, IL20, FZD3, GLRA2, AIF1, FLAD1, FGA, PNPLA2, RELA, PANK2, PSME2, SWAP70, FNIP2, KCNC2, RPS5, STX2, ITGB3, PRKAG1, CHDH, HIPK2, TTC3, AK4, CDKN1B, ACHE, PTTG1, TMX3, TSPYL2, IL12B, FRYL, ACER1, SNCA, IRF5, CDC45, EIF2B3, KIF18B, TRPV4, NEDD9, ITPR3, ITGB1BP2, PTPRC, STX7, RERE, RPL8, TAS2R38, SYT6, RASSF9, TH, KDM6A, PSMC4, STK4, ARIH2, SLC7A10, SLAMF1, SEC24A, ADAMTS5, VAPA, PTEN, SLC17A6, ZNF580, PSMB2, PSMB5, LILRB3, ESRRA, ME1, TBC1D32, EIF2D, APOBEC3A, MAPKAP1, PRKACA, DNAAF1, PRF1, GALR2, MASTL, IFNA10, VCAM1, FXYD2, STK36, ADCYAP1, NHERF1, TRAF6, KCNE1, ASCL1, ARCN1, TRIM59, PDPK1, CYB5R4, RPS10, PPP2R5B, IL21, ASAH1, PRKAG2, VARS1, SERPINA4, PRPF40A, SLC8A1, ZW10, GSTM5, HHEX, FGF12, NAP1L2, ST8SIA3, TFAP2B, MSTN, IFNG, LMTK2, NLRP5, VPS37D, SYCP3, CASP1, RAB11A, IL10, FN1, VGF, NCAPD3, FABP1, FBXO7, PCDH10, IFT140, VCL, UFSP1, HCAR2, TNIK, SLC11A1, CDK4, PIK3R3, COQ2, PLCB1, LRP6, RNF111, TOMM20, ATP6V1F, PRKX, CARHSP1, LYN, MIS18A, SRR, MYC, USP15, FBXL15, SENP3, PICK1, CYP39A1, SLC1A4, AP2A2, CD1A, HERPUD1, DDX5, RETREG1, BCL2L1, GM2A, MARS2, EDN1, SEH1L, TYRP1, MAP2K4, SRGN, DDX49, RTEL1, IFNL1, CD80, SURF1, SUN2, PPARD, CCL19, ESR2, GTF3C5, KPNA4, CHMP2B, MYH7, F2, NFE2L2, PPP1R1A, SHROOM2, UBB, NAV1, AIP, LMBRD1, RPL10, STIM1, DES, DIO3, IGFBP4, TFCP2, IL33, UQCRC1, PKM, TBX3, ARHGAP6, H4C3, FCER1G, PCOLCE, MKS1, SKIL, MET, GTF2F2, POLA1, TDRD9, GHRHR, PSMA6, SNU13, NLRP2B, NFYB, COQ5, PMM2, MAP3K12, ACVR1B, KITLG, CRMP1, CCL3L3, NLGN3, POLR2A, MORC3, PKD1, STX1A, PRKRA, SERINC5, CAT, ARHGEF17, HTR2A, MATN2, IL6ST, RELB, HERC2, FZD5, UGT1A3, CD19, MZB1, ARSA, PSMD7, ARAF, BSND, EPO, NES, LAMA3, ADH4, SCARA3, GTF2H1, TPD52L1, CYP8B1, LRSAM1, PDCL, SMAD4, IL7, NOS1AP, PCBD2, PSMD12, BCOR, CDK5, DPM1, TMPRSS2, STXBP5L, BAX, RAB8A, SLC25A5, MCRS1, RABGEF1, RXRA, RAP2A, PREX1, GNB4, RHOC, TBC1D10A, SLC36A4, OAS2, BMP4, MRPS12, UNC13B, TBCE, SH3GLB1, PTK7, ANXA6, PKP3, PRKAA1, SOCS7, NPAT, EFNA5, FMO1, FGF5, MAP2K1, CD83, H3C3, ERI1, GABARAPL1, CHCHD3, ENPP1, NAGLU, PLD1, SEMA3G, PROKR1, INPPL1, TAC1, LDLRAP1, DPPA4, SLCO2B1, RBBP5, UGT2A1, MTOR, TLR8, HTRA2, IKZF3, COL1A1, CEBPA, FMOD, TCF7L2, TG, HOXA5, WDR35, LRP1B, THBS1, GDNF, INA, FCER1A, EPHB1, PRKAR1B, H4C16, MSL1, AGT, GPM6B, XBP1, ART5, PIGH, NDUFB9, KCNT1, RXRB, RPS18, PPP1R9A, RPL3L, MED25, ARF1, ASB9, RPL22L1, RHOB, GUCY2F, TYRO3, DRD3, VPS33B, RPS4X, RNASEH2C, CADPS2, SH3GL2, FGFR2, ADD3, SIN3A, PGC, IDH1, DUSP21, ERCC1, PINK1, TBX15, WASHC1, RPS6KA3, CAV1, EIF2AK4, BTN2A2, NDUFV2, CSK, ADK, ABCA9, FGF20, CECR2, MYBPC3, TAB3, PELI3, RPL29, PEX14, LAMTOR4, RDX, TBX5, IL4R, ADCY3, KLRF2, HLA-A, PIK3CD, SMARCD3, ADAM10, SMYD3, NHLRC1, WNT4, GBX2, BCL2L10, NLRP3, COL4A4, ANO4, TAOK2, CACNA2D1, TNC, CAPN3, LRP3, SCP2, STRN, RHD, ABR, RBFOX2, ADORA2B, CPM, NEDD4, MCM10, ITCH, PPP2R5D, PSMD8, ERLIN1, SLC9A1, DPYSL3, TTC8, H1-4, NFASC, SLX4, VAMP5, ITGA4, PYGB, KIF2A, INSRR, DHX37, TRAF2, HTN3
Column: pone.0200003.s006.txt--GAPDH
Caption: **S5 Table**  A .gmt file created using our database of cell type specific genes for use with Gene set enrichment analysis (GSEA).This file should be in the correct format for usage with either GSEA (http://software.broadinstitute.org/gsea/index.jsp) or similar software.(TXT)  Click here for additional data file

Paper: PMC6049916 (part 1 of 145)
